Source: Rummagene, which extracts columns of genes from supplementary tables. Genes are given as human symbols even where the study used another organism, and not in the table's order.

Genes (20): ACOX1, AHR, CCL2, CD5L, COL3A1, FASN, IL10, IL4, IL5, IL6, IRS1, IRS2, LCN2, PLIN2, SCD, SLC2A4, TGS1, TJP1, TLR2, TLR4
Column: Data_Sheet_2.xlsx-Table_S2-Unnamed_1
Caption: WD feeding of vehicle-treated mice did when compared with vehicle-treated mice fed a CD (**Supplementary Table 1**)  Click here for additional data file

Paper: PMC8820505
